Source: Rummagene, which extracts columns of genes from supplementary tables. Genes are given as human symbols even where the study used another organism, and not in the table's order.

Genes (29): BHLHE40, CTCFL, ELK4, ESR1, FOSL1, FOXA2, FOXP2, GATA2, HDAC8, HNF4A, HNF4G, JUNB, MBD4, MYBL2, NFYA, NR3C1, NR4A1, PRDM1, RCOR1, RFX5, RXRA, SMARCA4, SMARCB1, SMARCC1, SP1, STAT2, TCF12, ZEB1, ZNF217
Column: mmc17.xlsx-SheetS7-Unnamed_1
Caption: Supplementary Table S7

Genes (1946): AARS2, AATF, ABCA2, ABCA3, ABCB8, ABCD4, ABCF3, ABCG1, ABHD12B, ABHD16B, ABI3, ABL1, ABLIM2, ABO, ABR, ABT1, ACAD8, ACAP1, ACD, ACE, ACHE, ACOT7, ACOXL, ACSL6, ACSS1, ACTA1, ACTC1, ACTR3C, ACTR5, ACVRL1, ADAM15, ADAM33, ADAM8, ADAMTS15, ADAMTS16, ADAMTS8, ADAMTSL5, ADAP1, ADAP2, ADCK5, ADCY1, ADCY5, ADCYAP1, ADD2, ADGRB1, ADGRB2, ADGRL1, ADGRV1, ADO, ADORA2A, ADRA1A, ADRA2A, ADRA2B, ADRB1, ADRB3, AFAP1L2, AFF2, AFF3, AGAP2, AGRN, AGTRAP, AIF1L, AIFM3, ALDH16A1, ALDH1A2, ALDH1A3, ALG3, ALG6, ALKAL2, ALOX15B, ALOX5, ALPL, ALX3, ALYREF, AMH, AMN, AMZ1, ANAPC11, ANAPC2, ANGPTL4, ANK1, ANKLE1, ANKRD27, ANKRD6, ANKRD9, ANTKMT, AP1S1, AP3M2, APBA3, APC2, AQP5, AQP6, ARF3, ARFGAP1, ARHGAP27, ARHGAP45, ARHGAP9, ARHGDIA, ARHGDIG, ARHGEF1, ARHGEF16, ARID3A, ARID4A, ARK2C, ARNT2, ARRDC2, ARSA, ASB8, ASIC2, ASPNAT, ASPSCR1, ASRGL1, ASTN1, ASTN2, ATF3, ATG9B, ATP1A3, ATP1B2, ATP2A3, ATP5F1D, ATP6V1C2, ATP6V1F, ATP8A2, ATP8B3, ATRAID, ATXN7L2, AUP1, AVIL, AVPR1A, AXL, AZU1, B3GALT6, B3GNT4, B3GNT5, B3GNT7, B3GNT9, B4GALNT1, B4GALNT2, B4GALNT3, B4GALNT4, BABAM1, BACH2, BAD, BAIAP3, BAMBI, BANF1, BARX1, BARX2, BCAN, BCL11B, BCL2L11, BEAN1, BECN1, BEGAIN, BEND4, BHLHE22, BICD2, BICDL1, BICDL2, BIK, BIN3, BIRC5, BIRC7, BMAL1, BMP3, BMP4, BMP7, BMP8A, BMP8B, BMS1, BNC1, BRD1, BRICD5, BRINP2, BRSK2, BSG, BSPRY, BTN1A1, BTNL9, BUB3, BUD23, C16orf86, C17orf100, C19orf25, C1QL1, C1QTNF12, C1QTNF4, C1orf53, C20orf202, C20orf204, C2CD4B, C2CD4C, C8orf58, CA2, CA4, CABP1, CABP7, CACNA1D, CACNA1G, CACNA1H, CACNA2D3, CACNB1, CACNB2, CACNB4, CACNG4, CAD, CADM1, CADM4, CALCA, CALCOCO1, CALCOCO2, CAMK2B, CAMK2N2, CAMSAP3, CAPN15, CARMIL2, CASKIN1, CASKIN2, CASZ1, CATSPER1, CATSPERZ, CBFA2T3, CBLN1, CBS, CBX2, CBX4, CBX8, CCDC124, CCDC142, CCDC167, CCDC184, CCDC61, CCDC78, CCDC85A, CCDC88C, CCDC9B, CCM2L, CCNA1, CCNC, CCND2, CCNJL, CCNO, CCT7, CD151, CD177, CD1D, CD207, CD320, CD6, CD72, CD79A, CD8A, CDADC1, CDC20B, CDC34, CDC37, CDC50B, CDH1, CDH22, CDH23, CDH3, CDH4, CDH6, CDHR1, CDHR5, CDK18, CDK4, CDKN1C, CDKN2A, CDKN2B, CDR2L, CDS1, CEBPA, CELF4, CELF5, CELSR1, CEND1, CENPM, CEP170B, CFAP65, CFAP73, CFAP74, CFAP92, CFD, CGN, CGNL1, CGREF1, CHAC1, CHAD, CHD5, CHD7, CHDH, CHIC2, CHN2, CHRD, CHRDL2, CHRM4, CHRNA3, CHRNB1, CHRNB4, CHST1, CHST8, CHTF18, CIAO3, CIC, CILP2, CIMAP1B, CIMAP1D, CIMAP2, CIRBP, CITED1, CLCN2, CLDN10, CLDN15, CLDN23, CLDN3, CLDN6, CLDN7, CLDN9, CLEC11A, CLEC2L, CLEC4F, CLGN, CLIC3, CLIC5, CLIC6, CMTM1, CMTM2, CMTM8, CNN2, CNOT1, CNR1, CNR2, CNTD1, CNTFR, COA3, COBL, COCH, COG1, COL11A2, COL15A1, COL23A1, COL25A1, COL26A1, COL27A1, COL2A1, COL4A3, COL4A4, COL9A2, COL9A3, COMMD3, COMMD4, COMP, CORO2A, COX19, COXFA4L2, CPLX1, CPNE5, CPNE7, CPXM1, CPZ, CR2, CRABP2, CRACDL, CRACR2B, CREB3L1, CREB5, CRHR2, CRIP1, CRIP3, CRLF1, CRMP1, CRTAC1, CRTC1, CRYBB1, CRYBG2, CSPG5, CST6, CTDNEP1, CTTNBP2, CTXN1, CUEDC2, CUX2, CWH43, CXCR4, CYB561D1, CYB5R4, CYBA, CYC1, CYGB, CYP1A1, CYP26A1, CYP26B1, CYP27B1, CYP27C1, CYP2S1, CYS1, CYTH2, DAZAP1, DCAF7, DCHS2, DCST2, DCTN3, DDIT3, DDN, DDX17, DEGS2, DEK, DGAT1, DGAT2, DGCR2, DGKG, DGKQ, DGKZ, DHDDS, DHH, DHRS11, DHX58, DIABLO, DIO3, DIPK1B, DIS3L, DLGAP3, DLL1, DLL3, DLL4, DLX1, DLX2, DLX3, DLX4, DLX5, DLX6, DMTN, DNAAF3, DNAH2, DNAJC22, DNAJC30, DNASE1L2, DNASE2, DNER, DNPH1, DOK1, DOK7, DOLPP1, DPM3, DPYS, DPYSL3, DPYSL4, DQX1, DRAXIN, DRC5, DRD2, DRD4, DSG2, DSP, DTX1, DTX3, DTX4, DUOX1, DUOX2, DUOXA1, DUOXA2, DUS3L, DUSP15, DUSP8, DUSP9, DVL2, DYSF, E4F1, EBF2, EBF3, EBF4, ECE2, ECEL1, ECI1, EDF1, EEF1A2, EEF1AKMT3, EFCC1, EFEMP1, EFHD1, EFNA1, EFNA3, EFNA4, EFNB3, EGFL6, EGFLAM, EGLN3, EGR2, EGR3, EGR4, EID2, EID2B, EIF1AD, EIF4E2, EIF4E3, EIF4G1, EIF5A, ELANE, ELAPOR1, ELAVL3, ELFN2, ELMO1, ELMOD2, ELOB, ELOVL2, ELOVL3, ELOVL7, ELP5, EMID1, EMILIN3, EML5, EMX1, EN2, ENKD1, ENTPD2, ENTREP1, ENTREP2, EOMES, EPB41L4B, EPCAM, EPHA7, EPHB2, EPHX3, EPN3, EPO, EPOP, EPOR, EPS8L1, ERBB2, ERBB3, ERBB4, ERG, ERI3, ERICH1, ESAM, ESPN, ESR1, ESRP1, ESRRA, ESRRB, ESS2, ETFA, ETNK2, EWSR1, EXOC3L4, EXOC7, EXOSC2, EXOSC4, EXPH5, EXTL1, EYA2, EYA4, EZH1, F10, F12, F7, FA2H, FAAH, FAAP100, FAM120B, FAM131A, FAM131B, FAM174C, FAM181B, FAM184A, FAM43B, FAM78A, FAM81A, FBLL1, FBP1, FBXL15, FBXL16, FBXL6, FBXL8, FBXO16, FBXO2, FBXO41, FBXO44, FBXO6, FDX2, FDXR, FGF11, FGF14, FGF17, FGF18, FGF9, FGFR2, FGFR3, FGFRL1, FHDC1, FHIP1A, FHL3, FIBCD1, FIS1, FKBP11, FKBP4, FKBP8, FLT1, FLT3, FLT3LG, FLT4, FNBP1L, FNDC5, FOLR2, FOXA1, FOXA3, FOXC1, FOXC2, FOXD2, FOXE3, FOXF1, FOXF2, FOXH1, FOXJ1, FOXJ2, FOXL1, FOXL2, FOXS1, FSCN2, FSD1, FSTL4, FUOM, FUT1, FUT7, FXR2, FXYD6, FZD3, GABARAP, GABBR2, GABRB2, GABRD, GAD1, GAL, GAL3ST1, GALNT14, GALNT18, GALNT9, GALR2, GALT, GAMT, GAS2L1, GASK1A, GATA2, GATA3, GATA4, GATA5, GATA6, GATM, GBF1, GBX2, GCGR, GDPD5, GET4, GFER, GFI1, GFPT2, GFRA2, GFRA3, GHDC, GIGYF1, GJA3, GJA4, GJB2, GJB3, GJB4, GJB5, GJB6, GLB1L3, GLDC, GLI1, GLP1R, GMEB2, GMFG, GNA14, GNAI2, GNAL, GNAO1, GNAS, GNAZ, GNG4, GNGT2, GNPTG, GNS, GP6, GPAA1, GPATCH2L, GPATCH4, GPC4, GPC5, GPM6B, GPR137, GPR153, GPR27, GPR4, GPR83, GPR88, GPRC5B, GPRC5C, GPRIN1, GPRIN2, GPRIN3, GPS2, GPT, GPX8, GRB7, GRHL2, GRHL3, GRID1, GRIK3, GRIK5, GRIN2A, GRIN2C, GRIN2D, GRIN3B, GRINA, GRK6, GRM4, GRM8, GRP, GRWD1, GSG1L, GSK3B, GTF3C2, GUCY2D, GZMM, H1-3, HAAO, HAGHL, HAP1, HAPLN2, HCFC1R1, HCK, HCN2, HECW1, HERC5, HES2, HES4, HES5, HES6, HEYL, HGFAC, HHEX, HID1, HIVEP3, HLA-E, HLA-G, HLCS, HLF, HNF1B, HOXA13, HOXB3, HOXB4, HOXB5, HOXB6, HOXB7, HOXB8, HOXB9, HOXC10, HOXC4, HOXC5, HOXC6, HOXC8, HOXC9, HOXD1, HOXD10, HOXD3, HOXD4, HOXD8, HOXD9, HPCA, HPCAL4, HRAS, HS1BP3, HS3ST6, HS6ST3, HSD11B2, HSD17B8, HSF1, HSF4, HSP90AB1, HSPA12B, HSPB9, HTR1B, HTR1D, HTRA2, HYLS1, ICAM1, ICAM4, ICAM5, ICMT, ICOSLG, IDH3B, IDH3G, IDUA, IFITM1, IFITM2, IFNLR1, IFT22, IGDCC3, IGDCC4, IGF2BP1, IGF2BP3, IGFBP2, IGSF3, IGSF9, IGSF9B, IHH, IKZF3, IL11RA, IL12RB2, IL17RB, IL17RD, IL32, IL40, ILF2, INA, INHBB, INHBC, INHBE, INPPL1, INSM1, INSRR, INSYN1, IQGAP3, IQSEC1, IQSEC2, IRF2BP1, IRF4, IRF5, IRF7, IRF8, ISG15, ISL2, ISLR, ISLR2, ISM2, ISOC2, ITGA11, ITGA2B, ITGA9, ITGB2, ITGB4, ITIH5, ITPKA, IZUMO1, JAG2, JAK3, JMJD8, JPH1, JPH3, JSRP1, KALRN, KANK3, KANK4, KAT2A, KAZALD1, KBTBD11, KBTBD12, KBTBD4, KCNA2, KCNA3, KCNA6, KCNAB1, KCNC1, KCNC3, KCNC4, KCND3, KCNF1, KCNH2, KCNH3, KCNH4, KCNH6, KCNJ14, KCNJ4, KCNK12, KCNK13, KCNK3, KCNK4, KCNK9, KCNN1, KCNN2, KCNN4, KCNQ3, KCNQ5, KCP, KCTD1, KCTD11, KCTD15, KDELR1, KDELR3, KDF1, KIAA0319L, KIF1A, KIF21B, KIF26B, KIF3A, KIF5C, KIFC2, KIRREL2, KISS1R, KIT, KIZ, KL, KLF11, KLF15, KLHDC7B, KLHDC8A, KLHL17, KLHL26, KLHL29, KPNB1, KPTN, KRABD3, KREMEN2, KRT13, KRT15, KRT19, KRT7, KRT81, KXD1, L1CAM, LAD1, LAMA5, LAMP5, LARGE2, LCK, LCNL1, LDLRAD4, LEP, LGALS12, LGI2, LGR6, LHFPL3, LHPP, LHX2, LHX4, LHX6, LIMS2, LINGO1, LINGO3, LIPG, LKAAEAR1, LLGL2, LMBR1L, LMF1, LMF2, LMNTD2, LMO2, LMTK1, LMTK3, LMX1B, LNPK, LONRF2, LONRF3, LOXL3, LPAR3, LPIN3, LPL, LRFN1, LRP2, LRP3, LRRC10B, LRRC43, LRRC46, LRRC56, LRRC61, LRRC8D, LRRC8E, LRRN1, LRRN2, LSM7, LSMEM2, LSR, LTBP4, LTK, LTO1, LYPD1, LZTR1, MAD2L2, MADCAM1, MAFG, MAL2, MAMDC4, MAN1C1, MAN2B2, MAN2C1, MAP2K7, MAP3K9, MAPK15, MAPK4, MAPK8IP1, MAPK8IP2, MAPRE2, MARVELD3, MAST1, MATCAP1, MATK, MBD6, MBP, MCAM, MCAT, MCF2L, MCF2L2, MCOLN2, MCOLN3, MCRIP1, MCRIP2, MCRS1, MCTP1, MDK, MECOM, MED12L, MED16, MED31, MEGF11, MEGF6, MEGF8, MEIOC, MEIS3, MERTK, METRN, METRNL, METTL1, METTL26, MEX3A, MGAT3, MGAT4A, MGAT5B, MIB2, MIDN, MIEF1, MIEN1, MINAR1, MKX, MLLT6, MLST8, MLXIPL, MMP25, MMP28, MMP9, MNX1, MOGS, MON1B, MOV10L1, MPND, MPV17, MPV17L2, MRGBP, MRM1, MRPL10, MRPL53, MRPL54, MRPS26, MRRF, MSANTD2, MSI1, MSLN, MSRB1, MSX1, MTHFSD, MVD, MXD1, MYADM, MYADML2, MYCBPAP, MYCN, MYL3, MYO15B, MYO5B, MYO5C, MYORG, MYOZ3, MYRF, MYRIP, N4BP3, NAE1, NAGS, NALF2, NANOS3, NAT14, NAT16, NAXE, NCAPH2, NCDN, NDRG2, NDRG4, NDUFA7, NDUFA8, NDUFB10, NDUFS3, NDUFS7, NEBL, NECAB1, NEFH, NEFM, NEIL1, NEIL2, NELFA, NELFB, NELL2, NES, NEURL1, NEURL4, NFE2L3, NFIB, NFKB2, NFKBIE, NGFR, NHERF2, NHLRC4, NICOL1, NIPAL4, NKAIN2, NKAIN4, NKD1, NKD2, NKX3-1, NKX3-2, NLGN2, NLRP6, NMNAT2, NOC2L, NODAL, NOL10, NOL3, NOM1, NOS1AP, NOS3, NOTUM, NOXO1, NPAS1, NPB, NPDC1, NPHS1, NPM2, NPM3, NPNT, NPR1, NPTX1, NPTXR, NPW, NR0B2, NR1I3, NR2F1, NR4A1, NR5A2, NR6A1, NRARP, NRCAM, NRGN, NRIP3, NRL, NRTN, NRXN2, NSG1, NSUN7, NTF3, NTHL1, NTN1, NTN3, NTNG2, NTRK1, NTRK2, NUAK2, NUDC, NUDT14, NUDT19, NUP214, NXPH3, NXPH4, OAZ1, OBI1, OCA2, ODAD3, OGA, OGFR, OLFM1, OLFML2A, OLIG1, OMA1, ONECUT2, OPLAH, OPRL1, OS9, OSBPL7, OSTM1, OTOF, OTX1, OVOL1, OVOL2, OXT, P2RX2, P2RX5, P4HB, PADI2, PAFAH1B3, PAK1, PAK6, PALM, PALM2AKAP2, PANK4, PANX2, PAPLN, PAQR4, PAQR6, PARD6A, PARM1, PARP10, PARS2, PAX2, PAX5, PAX6, PAX8, PAX9, PAXX, PCDH1, PCDH7, PCED1A, PCGF1, PCK2, PCP4L1, PCSK4, PCSK9, PCYT2, PDE10A, PDE2A, PDE3B, PDE4A, PDE8B, PDE9A, PDGFA, PDGFB, PDIA2, PDIA5, PDLIM2, PDP2, PDZD4, PDZD7, PDZK1IP1, PEAR1, PERM1, PEX16, PGAP3, PGGHG, PGLYRP1, PGP, PGR, PHF23, PHOSPHO1, PHPT1, PHRF1, PHYHIPL, PIDD1, PIEZO2, PIGQ, PIH1D1, PIK3AP1, PIP4K2C, PIP4P1, PIP5K1C, PIPOX, PITPNM3, PITX1, PKDCC, PKMYT1, PKNOX2, PKP1, PKP3, PLA2G1B, PLA2G7, PLAAT5, PLAGL1, PLCB2, PLCH2, PLD4, PLEC, PLEKHA6, PLEKHA7, PLEKHG1, PLEKHG5, PLEKHG6, PLEKHJ1, PLEKHN1, PLLP, PLOD3, PLPP2, PLPP7, PLPPR3, PLXDC1, PLXDC2, PLXNA4, PLXNC1, PNMA2, PNMT, PNPLA2, PODXL2, POLG, POLR1H, POLR2A, POLR2H, POLR2L, POMC, POMT1, POP7, POU3F1, POU4F1, POU4F3, PPA1, PPARA, PPARGC1B, PPIB, PPL, PPM1E, PPM1N, PPP1R11, PPP1R12C, PPP1R13B, PPP1R14A, PPP1R14C, PPP1R14D, PPP1R15B, PPP1R16A, PPP1R16B, PPP1R1A, PPP1R1B, PPP1R27, PPP2R2C, PPP2R3B, PRADC1, PRAP1, PRCD, PRDM12, PRDM16, PRDX2, PRDX5, PREX2, PRICKLE1, PRKAG1, PRKAG2, PRKCG, PRKCH, PRKCSH, PRKCZ, PRKG2, PRLR, PROC, PROK2, PROM1, PROSER2, PROX1, PRPF19, PRPH, PRR11, PRR15, PRR18, PRR19, PRR22, PRR5, PRR7, PRSS16, PSD, PSD2, PSMA1, PSMD2, PSMG4, PTGDR, PTGIS, PTH1R, PTH2R, PTHLH, PTPMT1, PTPN3, PTPN5, PTPN7, PTPRN, PTPRS, PURG, PUS3, PVALB, PYCARD, PYCR1, PYGM, PYY, QRFPR, QSOX2, R3HDM4, RAB11FIP4, RAB26, RAB28, RAB37, RAB40C, RAB5C, RABAC1, RABL6, RACGAP1, RAMP2, RAP1GAP, RAPGEF4, RARRES2, RASAL1, RASGEF1A, RASGRP1, RASGRP2, RASIP1, RASL10A, RASL12, RASSF10, RASSF2, RASSF7, RAVER1, RBBP8NL, RBM18, RBM28, RBM4B, RBP7, RBPMS2, RDH13, REEP1, REEP6, RELN, REN, REX1BD, RFPL1, RGMA, RGS11, RGS14, RGS19, RGS20, RGS7BP, RGS9BP, RHBDD3, RHBDL1, RHBDL3, RHCG, RHEBL1, RHOT2, RHOV, RHPN1, RIC3, RING1, RIPK4, RIPPLY3, RMND5B, RNASE7, RNASEH2A, RNF157, RNF166, RNF169, RNF175, RNF207, RNF220, RNF26, RNF39, RNPS1, ROBO3, ROBO4, ROR2, RORC, RPAP1, RPL13, RPL22, RPLP2, RPP25L, RPRML, RPS19, RPUSD1, RRAD, RRAGD, RRM2, RSAD1, RSPO1, RTBDN, RTEL1, RTKN, RTN2, RTN4RL1, RTN4RL2, RUBCNL, RUNDC3A, RUNX3, RXRB, RXRG, SACK1F, SACK1H, SALL4, SAMD11, SAMD4B, SAP30L, SAPCD2, SAT2, SATB1, SAXO4, SBSPON, SCN2B, SCN4B, SCNN1G, SCO2, SCRIB, SCRN2, SCRT1, SCT, SCUBE1, SDF4, SDK2, SDS, SDSL, SEL1L3, SELENOO, SEMA3B, SEMA3F, SEMA5B, SEMA6A, SEMA6B, SERPINE1, SERTAD4, SETD6, SEZ6, SEZ6L, SF1, SF3A2, SFRP2, SFRP5, SFT2D1, SFXN3, SH2D3C, SH3GL2, SHANK1, SHANK3, SHBG, SHC2, SHD, SHE, SHH, SHISA2, SHISA7, SHISAL2A, SHKBP1, SHMT2, SHROOM1, SIDT1, SIGIRR, SIGLEC1, SIGMAR1, SIK1, SIM2, SIRT7, SIX1, SIX2, SKA2, SLAMF9, SLC10A4, SLC12A5, SLC12A9, SLC13A5, SLC15A1, SLC15A3, SLC16A10, SLC16A6, SLC16A9, SLC17A7, SLC18A2, SLC23A1, SLC24A4, SLC25A1, SLC25A22, SLC25A39, SLC26A1, SLC26A4, SLC27A1, SLC27A2, SLC29A2, SLC29A4, SLC2A4, SLC30A2, SLC30A3, SLC33A2, SLC34A3, SLC35B2, SLC35H1, SLC38A3, SLC39A7, SLC43A1, SLC43A3, SLC44A5, SLC4A11, SLC50A1, SLC52A2, SLC5A5, SLC5A6, SLC60A1, SLC67A1, SLC6A1, SLC6A20, SLC6A3, SLC6A4, SLC6A7, SLC7A10, SLC7A2, SLC7A4, SLC8A2, SLC9A3, SLFN13, SLX9, SMO, SMTNL2, SMYD5, SNAI3, SNAP91, SNAPC2, SNAPIN, SNCB, SNF8, SNRNP70, SNX22, SNX31, SNX32, SORBS3, SORCS2, SOWAHA, SOX17, SOX18, SOX2, SOX7, SOX8, SOX9, SP5, SP6, SPAG6, SPATA20, SPATA24, SPATC1, SPATS2, SPINT1, SPINT2, SPMIP6, SPOCK2, SPON1, SPON2, SPPL2B, SPR, SPTBN2, SRCIN1, SRD5A2, SRP68, SRRT, SRXN1, SSC5D, SSNA1, SSR4, SSTR2, ST14, ST6GALNAC2, ST8SIA1, ST8SIA5, STAC2, STAC3, STAP2, STARD3, STK33, STMN3, STPG3, STRIP1, STUB1, STUM, SULF2, SULT2B1, SULT4A1, SUSD4, SVEP1, SWSAP1, SYCE1L, SYCE3, SYMPK, SYNGR2, SYNGR3, SYNGR4, SYPL2, SYT12, SYT13, SYT15, SYT17, SYT2, SYT5, SYT6, SYT7, TACSTD2, TAF15, TAFA2, TAFA4, TAGLN2, TAL1, TAMALIN, TBC1D1, TBC1D24, TBKBP1, TBL2, TBL3, TBX1, TBX2, TBX21, TBX4, TC2N, TCAP, TCEA2, TCF15, TCF21, TCHH, TDRD10, TDRD5, TDRKH, TEDC1, TEDC2, TEFM, TENM4, TESC, TFAP2A, TFAP2E, TFCP2L1, TFR2, TGFA, TGFB1I1, TH, THAP7, THBS4, THOC6, THPO, THYN1, TIGAR, TIGD1, TIGD2, TIMM44, TIMM50, TJP3, TLCD3B, TLE2, TLL2, TLR2, TM6SF1, TMC5, TMC6, TMC8, TMCC3, TMEM101, TMEM102, TMEM106C, TMEM108, TMEM109, TMEM128, TMEM130, TMEM132A, TMEM132E, TMEM141, TMEM143, TMEM145, TMEM151B, TMEM160, TMEM163, TMEM176A, TMEM176B, TMEM178A, TMEM181, TMEM250, TMEM255B, TMEM256, TMEM259, TMEM54, TMEM59L, TMEM61, TMEM74B, TMIGD2, TMOD1, TMPRSS2, TMSB10, TNFAIP2, TNFRSF11A, TNFRSF12A, TNFRSF13C, TNFRSF14, TNFRSF21, TNFRSF25, TNFRSF4, TNFRSF8, TNFSF11, TNK1, TNNI1, TNNI3, TNNT1, TNNT2, TONSL, TOP6BL, TOR4A, TP53, TP73, TPD52L2, TPGS1, TPPP, TPRG1L, TRABD, TRABD2A, TRADD, TRAF2, TRAF7, TRHDE, TRIL, TRIM10, TRIM11, TRIM17, TRIM31, TRIM36, TRIM54, TRIM63, TRIM67, TRIM9, TRIP6, TRMT112, TRNP1, TROAP, TRRAP, TSC2, TSEN54, TSFM, TSNARE1, TSPAN11, TSPAN17, TSPAN18, TSPAN31, TSPAN4, TSPEAR, TSPO, TSR3, TTBK1, TTC22, TTC31, TTC39A, TTC8, TTC9, TTF1, TTLL1, TTLL6, TTLL9, TUBA1B, TUBA1C, TUBA8, TUBB2B, TUBB4B, TUBGCP2, TYK2, TYMP, TYRO3, U2AF1, UAP1L1, UBA52, UBALD2, UBE2F, UBE2I, UBE2J2, UBE2QL1, UCK1, UCN, UFSP1, UGT8, ULBP1, ULBP2, ULBP3, UNC5A, UPB1, UPF1, USF2, USH1G, USHBP1, USP1, USP44, USP6, UTP11, VANGL2, VASH2, VAX2, VDR, VENTX, VGF, VLDLR, VPS16, VPS18, VPS25, VPS28, VPS37D, VSIG2, VSTM2L, VWA5B2, WDR18, WDR24, WDR31, WDR86, WDR90, WFIKKN1, WIF1, WIPF3, WNK2, WNK4, WNT1, WNT10A, WNT10B, WNT11, WNT16, WNT2, WNT2B, WNT3, WNT4, WNT6, WNT7A, WNT7B, WNT9B, WRAP53, WRAP73, WRN, WSCD1, WT1, YBX2, YJEFN3, YTHDF1, ZACN, ZBED4, ZBTB16, ZBTB4, ZBTB46, ZDHHC1, ZFAND2A, ZFHX4, ZFPM1, ZFTRAF1, ZFYVE28, ZGLP1, ZIC2, ZNF232, ZNF467, ZNF511, ZNF574, ZNF598, ZNF628, ZNF653, ZNF683, ZNF704, ZNF778, ZNHIT1, ZYX
Column: mmc20.xlsx-table_S10-Table_S10_Top_2000_EZH2_targets_according_to_the_regulatory_potentials_and_the_corresponding_enriched_pathways_or_signatures
Caption: Supplementary Table S10

Genes (26): BCL11A, CTBP2, E2F4, EED, EZH2, HDAC1, HDAC2, HDAC6, HDAC8, KDM5A, KDM5B, MAFK, MBD4, MXI1, PRDM1, RBBP4, RBBP7, RCOR1, REST, SAP30, SIN3A, SMARCC1, SUZ12, ZBTB33, ZEB1, ZNF217
Column: mmc19.xlsx-Table_S9-Table_S9_Reported_transcriptional_repressors_with_the_resources_PubMed_ID
Caption: Supplementary Table S9

Genes (160): ARID3A, ATF1, ATF2, ATF3, BACH1, BATF, BCL11A, BCL3, BDP1, BHLHE40, BRCA1, BRF1, BRF2, CBX3, CCNT2, CEBPB, CEBPD, CHD1, CHD2, CREB1, CREM, CTBP2, CTCFL, CUX1, E2F1, E2F4, E2F6, EBF1, EGR1, ELF1, ELK1, ELK4, EP300, ESR1, ESRRA, ETS1, EZH2, FOS, FOSL1, FOSL2, FOXA1, FOXA2, FOXM1, FOXP2, GABPA, GATA1, GATA2, GATA3, GTF2B, GTF2F1, GTF3C2, HCFC1, HDAC1, HDAC2, HDAC6, HDAC8, HMGN3, HNF4A, HNF4G, HSF1, IKZF1, IRF1, IRF3, IRF4, JUN, JUNB, JUND, KAT2A, KDM5A, KDM5B, MAFF, MAFK, MAX, MBD4, MEF2A, MEF2C, MTA3, MXI1, MYBL2, MYC, NANOG, NFATC1, NFE2, NFIC, NFYA, NFYB, NR2C2, NR2F2, NR3C1, NR4A1, NRF1, PAX5, PBX3, PHF8, PML, POLR3A, POLR3G, POU2F2, POU5F1, PRDM1, RAD21, RBBP5, RCOR1, RELA, REST, RFX5, RUNX3, RXRA, SAP30, SETDB1, SIN3A, SIRT6, SIX5, SMAD5, SMARCA4, SMARCB1, SMARCC1, SMARCC2, SMC3, SP1, SP2, SP4, SPI1, SREBF1, SREBF2, SRF, STAT1, STAT2, STAT3, STAT5A, SUPT20H, SUZ12, TAF1, TAF7, TAL1, TBL1XR1, TBP, TCF12, TCF3, TCF7L2, TEAD4, THAP1, TRIM28, UBTF, USF1, USF2, WRNIP1, XRCC4, YY1, ZBTB33, ZBTB7A, ZEB1, ZKSCAN1, ZMIZ1, ZNF143, ZNF217, ZNF263, ZNF274, ZNF384, ZZZ3
Column: mmc16.xlsx-Table_S6-Table_S6_TR_clusters_and_related_PPI_connection_information
Caption: Supplementary Table S6

Genes (5): AEBP2, EED, EZH2, RBBP7, ZNF217
Column: mmc21.xlsx-table_S11-Table_S11_CRISPR_screening_beta_scores_of_H3K27me3-related_genes_derived_from_MeGAck
Caption: Supplementary Table S11

Genes (55): ATF1, ATF2, ATF3, BATF, CEBPB, E2F1, E2F4, EBF1, EGR1, ELF1, ELK1, ELK4, ESR1, ETS1, EZH2, FOS, FOSL2, FOXA1, FOXA2, FOXM1, GATA1, GATA3, HNF4A, HSF1, IKZF1, IRF1, JUN, MAX, MEF2A, MYC, NANOG, NFE2, NFYA, NR3C1, NRF1, PAX5, RELA, REST, RXRA, SP1, SPI1, SREBF1, SREBF2, SRF, STAT1, STAT2, STAT3, TBP, TCF12, TCF3, USF1, USF2, YY1, ZEB1, ZNF263
Column: mmc15.xlsx-Table_S5-Unnamed_1
Caption: Supplementary Table S5

Paper: PMC9040019
